Gene lists read by software from the paper's tables and supplementary files (Rummagene). Names were converted to human gene symbols, whatever the organism studied; row order is not kept.

Genes (5): GAPDH KDR MMP9 TIMP1 VEGFA
Column: 40001_2025_Article_3576.nxml-Table_1-Gene

Paper: PMC12777047
